Paper: PMC3315333
Gene lists read by software from the paper's tables and supplementary files (Rummagene). Names were converted to human gene symbols, whatever the organism studied; row order is not kept.

Column: supp_gkr902_nar-02005-n-2011-File019.txt--NF_B1_target
Caption: Supplementary Data
Genes (10): SELP, TNF, IFNB1, IL15, B2M, ATF2, CREB3, CD82, VCAM1, IRF1
